Paper: PMC11055741
Gene lists read by software from the paper's tables and supplementary files (Rummagene). Names were converted to human gene symbols, whatever the organism studied; row order is not kept.

Column: 10495_2023_Article_1897.nxml-Table_1-Gene
Genes (6): MT-ND2 MT-ND1 UQCR11 MT-ATP6 MT-ND3 MT-CO2
